Paper: PMC13627264
Gene lists read by software from the paper's tables and supplementary files (Rummagene). Names were converted to human gene symbols, whatever the organism studied; row order is not kept.

Column: v1.xml-TABLE_1-Cluster; CNR2-9-e70656-s001.xlsx-Sheet1-Cluster
Genes (12): C4A C2 C12orf57 C7 C6 SUPT20H C5 PLAC8 C9 BBS9 TBL1XR1 C3

Column: CNR2-9-e70656-s002.xlsx-Sheet_1-Feature
Genes (92): SLC25A39 CA1 PACS1 ME1 HSPH1 ACADVL CST3 MYL9 SLC24A3 ZMYND12 PPDPF GNG11 HSPA8 GRK3 PLAAT1 B2M LTF H2BC15 CEP350 RTN1 CASP1 PPP6R1 POLR3G LEF1 OST4 COL6A3 DYTN CBX7 KALRN ETS2 SRPRA CTSB MAPRE1 HDLBP GSN CAMK2D P2RY12 IMPA2 MAGOHB PACSIN2 ANXA6 ACSL1 ITGB3BP JAK3 CCT4 RBX1 CMC2 WARS1 CHRNA2 GRB10 VPS35 HBB KSR1 DYSF SEC31A S100A8 RPS15A MED16 TPCN1 CYB5R3 ABI3 SEPTIN7 STRBP LTB PFKP MAP4K2 MS4A7 LYPLAL1 FKBP5 LCP1 CD151 FLII ABCC3 LGALS2 PIK3IP1 ACTR3B DENND6B TSC22D3 S100A12 OAS1 BANK1 MAOB C1orf21 PF4V1 ANK1 GPAA1 UBE2C YBX3 USP28 CPNE4 RBMXL1 PIP5K1C
